Paper: PMC9314039
Gene lists read by software from the paper's tables and supplementary files (Rummagene). Names were converted to human gene symbols, whatever the organism studied; row order is not kept.

Column: ANE-146-42-s001.docx-3-Gene
Caption: notes. The workflow of the patient selection and genetic analyses is presented in Figure **S1**  Supplementary Material  Click here for additional data file
Genes (23): DIAPH1 GRIN2A TUBB2A SLC20A2 CCM2 VPS13A SMAD4 TSC2 CHMP2B MTHFR HTRA1 PCNT TREX1 NMNAT2 UBQLN2 C1R COL4A1 THSD1 SNCA POLG DNAJC13 PRNP COLGALT1

Column: ANE-146-42-s001.docx-4-Gene
Caption: notes. The workflow of the patient selection and genetic analyses is presented in Figure **S1**  Supplementary Material  Click here for additional data file
Genes (56): MIDN MED13L NACC1 SLC4A10 MYLK SCN5A GFI1B UNC13C KALRN APOA4 ABCC8 APP VWF TREML2 KDM4B TYRO3 MAP3K6 DLGAP2 MED13 SDHA PKD1 RANBP2 FUZ RASIP1 AP5B1 LDLR CLCN1 MIB1 GRINA C10orf105 MYH7 KIF1B MMP19 ABCC6 LRP1 SYN2 NLGN3 ADAMTS12 SCNN1G LOXL4 APOB CACNA1I GAB2 FERMT2 F5 GRK5 MPO BLK ABCC9 POLA1 NPTN RBM20 ABCA1 GLMN GRIN2B INPP5D
